Paper: PMC6977772
Source: Rummagene, which extracts columns of genes from supplementary tables. Genes are given as human symbols even where the study used another organism, and not in the table's order.

Column: ppat.1008268.s012.xlsx-sheet1-Gene_Symbol
Caption: siRNA library (Dharmacon), which can target 392 different host factors involved in epigenetic regulation (**S4 Table**)  Summary of the siRNA screen results.(XLSX)  Click here for additional data file
Genes (391): ACACA AIRE AKAP1 ARID4A ARID4B ASH1L ASXL1 ATAD2 ATAD2B ATF7IP ATF7IP2 ATM ATR ATRX AURKB BAHCC1 BAHD1 BAZ1A BAZ1B BAZ2A BAZ2B BPTF BRCA1 BRCC3 BRD1 BRD2 BRD3 BRD4 BRD7 BRD8 BRD9 BRDT BRPF1 BRPF3 BRWD1 BRWD3 BUB1 CARM1 CBX1 CBX2 CBX3 CBX4 CBX5 CBX6 CBX7 CBX8 CDK17 CDK3 CDK5 CDY1 CDY2A CDYL CDYL2 CECR2 CHAF1A CHD1 CHD2 CHD3 CHD4 CHD5 CHD6 CHD7 CHD8 CHD9 CHUK CREBBP CSNK2B CXXC1 CYP11A1 DAPK3 DHX9 DIDO1 DNMT1 DNMT3A DNMT3B DOT1L DPF1 DPF2 DPF3 DTX3L DUSP1 EHMT1 EHMT2 ELP3 EP300 EP400 ERCC6L ETV6 EYA1 EYA2 EYA3 EZH1 EZH2 FBXL19 G2E3 GATAD2A GATAD2B GLYR1 GSK3B GTF3C4 HASPIN HAT1 HDAC1 HDAC10 HDAC11 HDAC2 HDAC3 HDAC4 HDAC5 HDAC6 HDAC7 HDAC8 HDAC9 HDGF HDGFL1 HDGFL2 HDGFL3 HIF1AN HINFP HLCS HLTF HR HSPBAP1 HUWE1 ING1 ING2 ING3 ING4 ING5 INO80 INTS12 JADE1 JADE2 JADE3 JAK2 JARID2 JMJD1C JMJD4 JMJD6 JMJD8 KAT2A KAT2B KAT5 KAT6A KAT6B KAT7 KAT8 KDM1A KDM1B KDM2A KDM2B KDM3A KDM3B KDM4A KDM4B KDM4C KDM4D KDM5A KDM5B KDM5C KDM5D KDM6A KDM6B KDM7A KDM8 KMT2A KMT2B KMT2C KMT2D KMT2E KMT5A KMT5B KMT5C L3MBTL1 L3MBTL2 L3MBTL3 L3MBTL4 LBR LIMK2 LIN9 MAP3K8 MASTL MBD1 MBD2 MBD3 MBD3L1 MBD3L2 MBD4 MBD5 MBD6 MBTD1 MDC1 MECP2 MLH1 MLLT10 MLLT6 MORF4L1 MPHOSPH8 MRM3 MSH6 MSL3 MTA1 MTA2 MTA3 MTF2 MYSM1 NAT10 NCOA1 NCOA3 NEK6 NEK9 NFX1 NPTXR NSD1 NSD2 NSD3 OGA OGT ORC1 PADI4 PAK2 PARG PARP1 PBRM1 PHF1 PHF10 PHF11 PHF12 PHF13 PHF14 PHF19 PHF2 PHF20 PHF21A PHF21B PHF23 PHF3 PHF6 PHF7 PHF8 PHIP PHRF1 PKN1 PLA2G4B PPM1D PPP1CC PPP2CA PPP2CB PPP4C PPP5C PRDM1 PRDM11 PRDM12 PRDM13 PRDM14 PRDM15 PRDM16 PRDM2 PRDM4 PRDM5 PRDM7 PRDM8 PRDM9 PRG4 PRKCB PRKCD PRKDC PRMT1 PRMT2 PRMT3 PRMT5 PRMT6 PRMT7 PRMT8 PSIP1 PWWP2A PWWP2B PYGO1 PYGO2 RAD54B RAD54L RAG1 RAI1 RARA RBBP4 RBBP7 RBX1 RERE RING1 RIOX1 RIOX2 RNF168 RNF17 RNF2 RNF20 RNF40 RNF8 RNMT RPS6KA4 RPS6KA5 RSF1 SCMH1 SCML2 SETD1A SETD1B SETD2 SETD3 SETD4 SETD5 SETD6 SETD7 SETDB1 SETDB2 SETMAR SFMBT1 SFMBT2 SHMT2 SHPRH SIN3A SIRT1 SIRT2 SIRT3 SIRT4 SIRT5 SIRT6 SIRT7 SMARCA1 SMARCA2 SMARCA4 SMARCA5 SMARCAL1 SMARCC1 SMARCC2 SMNDC1 SMYD1 SMYD2 SMYD3 SMYD4 SMYD5 SND1 SP100 SP110 SP140 SPEN STK10 STK31 STK4 SUPT7L SUV39H1 SUV39H2 TAF1 TAF1L TAF3 TARBP1 TCF19 TCF20 TDRD1 TDRD10 TDRD12 TDRD3 TDRD5 TDRD6 TDRD7 TDRD9 TDRKH TERF2IP THUMPD2 TLK1 TNRC18 TP53BP1 TRDMT1 TRIM24 TRIM28 TRIM33 TRIM37 TRIM66 TRMT11 TTF2 TYW5 UBR2 UHRF1 UHRF2 USP16 USP22 USP3 UTY XRCC1 ZCWPW1 ZCWPW2 ZMYND11 ZMYND8

Column: ppat.1008268.s011.docx-0-Target_gene
Caption: mutating histidine at position 242 to alanine. The shRNA target sequences are shown in **S3 Table**  List of shRNA target sequences used for the inhibition of epigenetic factors.(DOCX)  Click here for additional data file
Genes (6): ETV6 GATAD2B HDAC9 KAT5 KDM2B MBD3
